Paper: PMC11872810
Gene lists read by software from the paper's tables and supplementary files (Rummagene). Names were converted to human gene symbols, whatever the organism studied; row order is not kept.

Column: HSR2-8-e70480.nxml-Table_3-Target
Genes (14): PDCD4, SOX5, CPEB2, BCL2, NFIB, PPP1R1A, FASLG, E2F3, SMAD7, CDC25A, ZDHHC17, TIMP3, PLAG1, PPARA
